Paper: PMC8591054
Source: Rummagene, which extracts columns of genes from supplementary tables. Genes are given as human symbols even where the study used another organism, and not in the table's order.

Column: Table5.XLSX-Sheet1-gene
Caption: Click here for additional data file
Genes (197): ABCC8, ABTB3, ACTBL2, ADCY8, ADGRF4, AHNAK2, ALOX15B, ALOX5, APOA1, ARHGEF38, ATP2C2, B3GNT3, BNC1, BTBD17, C19orf33, C1orf116, C2CD4A, CAMK2N1, CAPSL, CARTPT, CATSPER1, CCL20, CCL5, CCR8, CDH3, CDSN, CFB, CHI3L1, CIB4, CIBAR2, CLCNKA, CLDN1, CLDN10, CLDN16, CLU, CNTN5, COL25A1, COL4A6, COXFA4L3, CRLF2, CST6, CTSH, CUX2, CXCL14, CXCL17, CYP1B1, CYP2S1, CYSLTR2, DCSTAMP, DIO1, DLL3, DPP6, DSC3, DTX4, EREG, ESPN, ETNPPL, ETV7, FAM167A, FAM178B, FAP, FIBCD1, FLRT1, FN1, FRMD5, G0S2, GABRA6, GABRB2, GAP43, GATA5, GJB3, GOLGA7B, GPR141, GRHL3, GZMA, GZMH, HCN4, HPCAL4, HS6ST3, ICAM1, ICAM5, IFNE, IGFBP6, IGLL5, IL36RN, IL37, INSL3, IRF4, IRX6, IVL, JAK3, JSRP1, KCNN4, KCNQ3, KLK10, KLK11, KLK12, KLK7, KRT19, LAMB3, LCN2, LCN6, LGALS3, LIPH, LPAR5, LRP1B, MAGEL2, MAPK4, MEI1, MMEL1, MPPED2, MRO, MSI1, MUC1, MUC15, MUC21, MZB1, NAT16, NECTIN4, NELL2, NEU4, NGEF, NOL4, NXPE4, ONECUT2, OR13A1, PDE5A, PDLIM4, PDZRN4, PGR, PIP5KL1, PKNOX2, PLA2G2E, PLAAT4, PLEKHA6, PLEKHD1, PNPLA5, PPP1R1B, PRIMA1, PROS1, PRR15, PRSS1, PSG1, PSG6, PSG8, PTPN22, PTPRE, RAMP1, RASGRF1, RGS8, RIMKLA, RSPO4, RUNX2, SCEL, SDR16C5, SELENOV, SERPINA1, SFN, SFTPC, SIGLEC6, SLAMF1, SLAMF7, SLC18A3, SLC22A31, SLC28A3, SLC34A2, SLC4A4, SLC5A7, SLCO4A1, SPX, ST6GALNAC5, STAC, SYT1, SYT12, SYTL5, TACSTD2, TBX22, TCN1, TEKT4, TGFBR3L, TIMP1, TINCR, TM4SF4, TMEM100, TMEM92, TMPRSS11E, TMPRSS4, TMPRSS6, TNFRSF17, TPO, VGLL1, VTCN1, WNT4, WSCD2, ZBP1, ZMAT4, ZNF536
